Paper: PMC11024385
Source: Rummagene, which extracts columns of genes from supplementary tables. Genes are given as human symbols even where the study used another organism, and not in the table's order.

Column: Table_1.xlsx-DEGs_list-gene_name
Genes (967): ABCA13, ABCA4, ACKR5, ACOT12, ACP3, ADAM18, ADAMDEC1, ADAMTS14, ADAMTS16, ADAMTS19, ADAMTS20, ADGRA1, ADGRF1, ADGRF3, ADGRV1, ADH1B, ADH1C, ADH4, ADORA3, ADRB1, AFM, AGR2, AGR3, AGTR2, AHNAK2, AICDA, AIF1L, AIM2, ALB, ALDH1A2, ALDH3B2, ALDOB, ALOX15B, ALX1, AMPH, ANGPT2, ANGPTL1, ANGPTL3, ANGPTL4, ANKRD2, ANKRD34B, ANO4, ANO5, ANXA3, AP1M2, APBB1IP, APCDD1L, APELA, APOC1, APOC3, APOL5, AQP2, AQP5, AQP6, ARG2, ARHGAP22, ARHGAP40, ARL4D, ARMH4, ARRDC5, ASB15, ASB5, ASIC2, ASPHD1, ASPM, ASPNAT, ATP12A, ATP1A1, ATP2B3, ATP2C2, ATP4B, ATP6V0A4, ATP6V0D2, ATP6V1B1, ATP6V1C2, ATP6V1G3, ATP8B3, ATRNL1, AURKB, AVPR1B, AVPR2, B4GALNT2, B4GALNT3, BATF, BCAS1, BCL2L10, BEX1, BHLHE41, BIRC7, BMP7, BMPR1B, BRINP3, BSND, BSPRY, BTBD16, C10orf71, C16orf89, C19orf67, C1QB, C1QC, C1QL1, C1orf116, C1orf226, C3, C3orf85, C4orf54, C5orf46, C7, CA10, CA8, CA9, CADM2, CALB1, CALCA, CALHM6, CAPN11, CAPN6, CAPSL, CASP14, CASR, CBLC, CBLN2, CBY2, CCBE1, CCDC160, CCDC181, CCDC185, CCL11, CCL18, CCL20, CCL5, CCN6, CCNI2, CCNP, CCR5, CCR8, CCSER1, CD2, CD27, CD300A, CD300LF, CD3D, CD3E, CD5L, CD7, CD70, CD84, CD8A, CD8B, CD96, CDC25C, CDC50B, CDCA2, CDH18, CDH19, CDH3, CDH4, CDH8, CDH9, CDKN2A, CEACAM7, CEL, CES4A, CFAP74, CFAP95, CGA, CGN, CGREF1, CHD5, CHGA, CHGB, CHIT1, CHL1, CHP2, CHRDL1, CHRNA1, CHRNA4, CIMAP1B, CIROZ, CKMT1A, CKMT1B, CKMT2, CLCNKA, CLCNKB, CLDN14, CLDN16, CLDN19, CLDN8, CLEC12A, CLIC5, CLMP, CLNK, CLSTN2, CLUL1, CLVS2, CNGA1, CNKSR1, CNTN1, CNTN3, CNTN5, COL23A1, COL26A1, COL4A6, COL5A3, COXFA4L2, CP, CPAMD8, CPN2, CPNE4, CPNE6, CR2, CRABP1, CREB3L3, CRHBP, CRIPTO, CRIPTO3, CRISP2, CRTAM, CSF3R, CST5, CST7, CTLA4, CTSW, CTXN3, CTXND1, CWH43, CXCL10, CXCL11, CXCL13, CXCL9, CXCR3, CXCR4, CYP17A1, CYP1A1, CYP24A1, CYP2B6, CYP2J2, CYP4F2, DACH2, DACT2, DCLK3, DCN, DDN, DDX25, DEFB1, DEGS2, DIO1, DIRAS1, DLGAP2, DLGAP5, DLX1, DLX2, DLX5, DMRT2, DNAH11, DNAJC5B, DNASE1, DNER, DOC2A, DOK7, DPEP1, DPP10, DPP6, DPT, DTHD1, DUSP15, DUSP26, DUSP9, E2F2, E2F8, EDDM3A, EFHD1, EGF, EGLN3, EHF, ELF5, ELMOD1, EMX1, EN1, ENO2, ENPP3, ENPP6, ENTPD3, EOMES, EPB41L4B, EPCAM, EPCIP, EPHA5, EPN3, EPO, ERBB4, ERP27, ERVMER34-1, ESM1, ESRP1, ESRRB, ESRRG, ETNPPL, EYA4, F11, F2, FA2H, FABP1, FABP6, FABP7, FAM151A, FAM163A, FAM167A, FAM169A, FAM180A, FAM222A, FAM246C, FAM3B, FASLG, FATE1, FAXC, FBN3, FBXO2, FCGR1A, FCGR2C, FCGR3A, FCRL3, FER1L6, FETUB, FGF1, FGF10, FGF9, FGFBP1, FIBCD1, FLRT1, FMN2, FOLR3, FOXA3, FOXE1, FOXI1, FOXI2, FOXJ1, FOXN1, FREM1, FRG2C, FRMD7, FSTL4, FUT9, FXYD4, FYB2, G6PC1, GABRA2, GABRA4, GABRD, GABRP, GADL1, GAL3ST3, GAL3ST4, GALNT17, GALNT3, GAS2L3, GATA3, GBP5, GCGR, GCM1, GCOM1, GDF6, GDNF, GGT6, GJD2, GLOD5, GMNC, GMPR, GNLY, GOLGA7B, GP2, GPAT3, GPC3, GPC5, GPR15LG, GPRC5A, GPRC6A, GREM2, GRHL2, GRIK2, GRIK3, GRIK5, GRM1, GSTM3, GUCA1C, GUCA2B, GYG2, GZMA, GZMH, GZMK, H2AC13, HAMP, HAO1, HAPLN1, HCRTR2, HELT, HEPACAM2, HES5, HHLA2, HILPDA, HJURP, HK2, HLA-G, HMGCS2, HMX2, HOXB1, HOXB8, HOXB9, HOXD13, HPCAL4, HPD, HRG, HRH2, HS3ST2, HS3ST6, HS6ST2, HS6ST3, HSD11B2, HSF4, HSPA2, HSPB7, HTR3B, HTR6, HTRA4, HYAL4, IBSP, ICOS, IDO1, IFI30, IFNG, IGFBP3, IGLON5, IGSF10, IGSF11, IGSF5, IL11, IL20RA, IL20RB, IL2RB, INHBB, INPP5J, INSRR, INSYN1, IRX1, IRX2, ISM2, ITGAD, ITGAX, ITGB6, ITLN1, IYD, KBTBD12, KCNA4, KCNG3, KCNH3, KCNIP1, KCNJ1, KCNJ10, KCNJ13, KCNK9, KCNMB2, KCNN1, KCTD8, KIAA1549L, KIF18B, KIF1A, KISS1R, KLC3, KLHL14, KLK1, KLK15, KLK5, KLK6, KLK7, KLRG2, KNG1, KRT7, KRT81, KRTAP5-8, KSR2, L1CAM, LAD1, LAIR1, LBHD2, LCN2, LGALS12, LGI2, LGI4, LGR5, LHX1, LHX8, LILRA4, LILRB1, LILRB4, LINGO2, LIPH, LIX1, LMO3, LMX1B, LOC102723475, LONRF2, LOX, LOXL2, LRP1B, LRRC2, LRRC52, LRRN1, LRRN2, LSAMP, LYPD6, LYPD6B, MAB21L4, MAGEE2, MAL, MAL2, MALRD1, MAP3K15, MAPK4, MARCHF10, MAT1A, MCCD1, MCHR1, MCOLN3, MECOM, MELK, MFSD6L, MGAT4C, MISP, MKI67, MMP16, MMP9, MOGAT2, MOXD1, MPP7, MPPED2, MRAP2, MRLN, MS4A14, MS4A4E, MSC, MT1G, MT1H, MTCP1, MTNR1A, MTTP, MTURN, MUC12, MUC15, MUC3A, MYBL2, MYBPH, MYEOV, MYH14, MYH7, MYH8, MYLK3, MYMK, MYO1G, MYO3A, MYO3B, MYOCOS, MYOZ2, NAP1L2, NCCRP1, NDNF, NDST3, NECTIN4, NEIL3, NELL1, NETO2, NEXMIF, NHLRC4, NIPAL1, NKAIN1, NKAIN2, NKD1, NKG7, NME8, NNMT, NOL3, NOS1, NOS1AP, NPAP1, NPHS1, NPHS2, NPTX2, NPY5R, NR0B2, NRK, NRXN1, NT5C1A, NTNG1, NUDT10, NUPR2, NXPH2, NXPH4, ODAM, OGDHL, OLFM3, OLFM4, OPN4, OR2A4, OTOA, OVCH2, OVOL1, OVOL2, OXGR1, PACRG, PADI1, PADI3, PAH, PAK5, PAK6, PAPPA, PAPPA2, PAQR9, PARVG, PCARE, PCDH15, PCDH9, PCDHA12, PCDHB1, PCK1, PCP4, PCSK1N, PCSK2, PDE1A, PDGFRA, PEG3, PGF, PHF21B, PHYHD1, PI16, PIGR, PIK3C2G, PIK3R5, PIK3R6, PKMYT1, PLA2G2D, PLA2G3, PLA2G4D, PLA2G4F, PLA2G5, PLA2G7, PLCL1, PLCZ1, PLEKHB1, PLEKHD1, PLG, PLPP4, PLPPR1, PLPPR5, PLXNA4, PMP2, PNCK, PNMA2, PNMT, POU2AF2, POU3F4, POU5F1, PPDPFL, PPFIA4, PPP1R1A, PPP1R1B, PPP1R1C, PPP1R36, PPP4R4, PRDM16, PRMT8, PROM1, PROM2, PROX1, PROZ, PRR15, PRR15L, PRR33, PRR35, PRRG2, PRRT1B, PRSS22, PRSS3, PRSS53, PSAT1, PSCA, PSG4, PSG5, PSKH2, PSORS1C1, PSORS1C2, PTCRA, PTGER1, PTGER3, PTH1R, PTHLH, PTPRN, PTPRQ, PVALB, PYHIN1, RAB25, RAB3B, RAB42, RALYL, RANBP3L, RAP1GAP, RASD1, RASD2, RASL11B, RASSF10, RBBP8NL, RBFOX1, RBM11, RBM46, RBP2, RDH8, REEP6, REG1A, RFX8, RGS1, RGS7, RHBG, RHCG, RIMBP2, RNASET2, RNF150, RNF212B, RNF223, RORB, ROS1, RPRM, RPS6KA6, RSPO1, RTP2, RUFY4, RUNX3, S100A2, SACK1B, SACK1F, SALL3, SCARB1, SCD, SCGB2A1, SCGB3A2, SCGN, SCIN, SCN2A, SCN2B, SCN3A, SCN7A, SCNN1A, SCNN1B, SCNN1G, SDS, SEMA5B, SEMA6D, SEMG2, SERPINA4, SERPINA5, SFRP1, SFTA2, SGCZ, SH3GL2, SH3GL3, SHISA2, SHISA3, SHOC1, SIAH3, SIGLEC1, SIGLEC10, SIGLEC8, SIM1, SIM2, SIRPG, SIT1, SIX4, SLA2, SLAMF6, SLAMF7, SLC12A1, SLC12A3, SLC13A2, SLC13A3, SLC14A2, SLC15A2, SLC16A3, SLC16A5, SLC16A7, SLC17A2, SLC17A4, SLC1A3, SLC22A6, SLC22A7, SLC22A8, SLC24A2, SLC26A7, SLC2A12, SLC30A2, SLC30A8, SLC34A1, SLC36A2, SLC37A2, SLC38A3, SLC38A4, SLC47A2, SLC4A1, SLC4A11, SLC4A9, SLC52A3, SLC5A2, SLC5A7, SLC60A1, SLC6A17, SLC6A19, SLC6A2, SLC6A3, SLC7A13, SLC7A14, SLC7A4, SLC7A8, SLC9A2, SLC9A3, SLC9A4, SLCO1A2, SLFN12L, SLPI, SMIM22, SMIM43, SMIM5, SNTG1, SOST, SOSTDC1, SOWAHA, SOX11, SPAG4, SPINK13, SPMIP5, SPTBN2, SPTSSB, SRARP, SSTR5, ST8SIA4, STAC2, STAP1, STC2, STK32A, STK33, STRA6, STRA8, SUSD4, SVOPL, SYNE4, SYT1, SYT10, SYT14, SYT7, SYTL5, TAC1, TACR3, TACSTD2, TAFA4, TAGLN3, TBL1Y, TBX15, TCEAL2, TCF21, TCF24, TDRD1, TDRD5, TEX11, TEX15, TFAP2A, TFAP2B, TFAP2C, TFCP2L1, TFR2, TGFBI, THRSP, TIGIT, TJP3, TMC4, TMEM178A, TMEM207, TMEM213, TMEM45B, TMEM52B, TMEM61, TMEM72, TMEM74B, TMEM91, TMEM92, TMPRSS2, TMPRSS4, TNFAIP6, TNFRSF18, TNFRSF4, TNFRSF9, TNFSF14, TNFSF9, TNIP3, TNNC1, TNNI1, TNS4, TOX3, TPPP2, TRDN, TREM2, TRIM50, TRNP1, TROAP, TRPA1, TRPV5, TRPV6, TSPAN8, TTC24, TTPA, TTR, TUBA3D, TUBA3E, TUBAL3, TUBB2B, TUNAR, TYMP, TYRP1, UBASH3A, UBE2C, UCHL1, UGT2A1, UGT3A1, UGT3A2, UHRF1, UMOD, UMODL1, UNC13C, UNC5A, UNC5D, UNCX, UPK1B, UPP2, USP44, UTS2R, VAT1L, VEGFA, VGLL1, VSIG1, VSNL1, VTCN1, VWA2, VWA5B1, VWF, WFIKKN2, WNK4, WNT7A, WNT7B, WNT8B, WNT9B, WSCD2, WT1, XK, XKR4, XPNPEP2, ZAP70, ZNF488, ZNF676, ZNF683, ZNF728, ZNF804B, ZNF98, ZP1

Column: Table_1.xlsx-DEGs_list-hgnc_id
Genes (965): ABCA13, ABCA4, ACKR5, ACOT12, ACP3, ADAM18, ADAMDEC1, ADAMTS14, ADAMTS16, ADAMTS19, ADAMTS20, ADGRA1, ADGRF1, ADGRF3, ADGRV1, ADH1B, ADH1C, ADH4, ADORA3, ADRB1, AFM, AGR2, AGR3, AGTR2, AHNAK2, AICDA, AIF1L, AIM2, ALB, ALDH1A2, ALDH3B2, ALDOB, ALOX15B, ALX1, AMPH, ANGPT2, ANGPTL1, ANGPTL3, ANGPTL4, ANKRD2, ANKRD34B, ANO4, ANO5, ANXA3, AP1M2, APBB1IP, APCDD1L, APELA, APOC1, APOC3, APOL5, AQP2, AQP5, AQP6, ARG2, ARHGAP22, ARHGAP40, ARL4D, ARMH4, ARRDC5, ASB15, ASB5, ASIC2, ASPHD1, ASPM, ASPNAT, ATP12A, ATP1A1, ATP2B3, ATP2C2, ATP4B, ATP6V0A4, ATP6V0D2, ATP6V1B1, ATP6V1C2, ATP6V1G3, ATP8B3, ATRNL1, AURKB, AVPR1B, AVPR2, B4GALNT2, B4GALNT3, BATF, BCAS1, BCL2L10, BEX1, BHLHE41, BIRC7, BMP7, BMPR1B, BRINP3, BSND, BSPRY, BTBD16, C10orf71, C16orf89, C19orf67, C1QB, C1QC, C1QL1, C1orf116, C1orf226, C3, C3orf85, C4orf54, C5orf46, C7, CA10, CA8, CA9, CADM2, CALB1, CALCA, CALHM6, CAPN11, CAPN6, CAPSL, CASP14, CASR, CBLC, CBLN2, CBY2, CCBE1, CCDC160, CCDC181, CCDC185, CCL11, CCL18, CCL20, CCL5, CCN6, CCNI2, CCNP, CCR5, CCR8, CCSER1, CD2, CD27, CD300A, CD300LF, CD3D, CD3E, CD5L, CD7, CD70, CD84, CD8A, CD8B, CD96, CDC25C, CDC50B, CDCA2, CDH18, CDH19, CDH3, CDH4, CDH8, CDH9, CDKN2A, CEACAM7, CEL, CES4A, CFAP74, CFAP95, CGA, CGN, CGREF1, CHD5, CHGA, CHGB, CHIT1, CHL1, CHP2, CHRDL1, CHRNA1, CHRNA4, CIMAP1B, CIROZ, CKMT1A, CKMT1B, CKMT2, CLCNKA, CLCNKB, CLDN14, CLDN16, CLDN19, CLDN8, CLEC12A, CLIC5, CLMP, CLNK, CLSTN2, CLUL1, CLVS2, CNGA1, CNKSR1, CNTN1, CNTN3, CNTN5, COL23A1, COL26A1, COL4A6, COL5A3, COXFA4L2, CP, CPAMD8, CPN2, CPNE4, CPNE6, CR2, CRABP1, CREB3L3, CRHBP, CRIPTO, CRIPTO3, CRISP2, CRTAM, CSF3R, CST5, CST7, CTLA4, CTSW, CTXN3, CTXND1, CWH43, CXCL10, CXCL11, CXCL13, CXCL9, CXCR3, CXCR4, CYP17A1, CYP1A1, CYP24A1, CYP2B6, CYP2J2, CYP4F2, DACH2, DACT2, DCLK3, DCN, DDN, DDX25, DEFB1, DEGS2, DIO1, DIRAS1, DLGAP2, DLGAP5, DLX1, DLX2, DLX5, DMRT2, DNAH11, DNAJC5B, DNASE1, DNER, DOC2A, DOK7, DPEP1, DPP10, DPP6, DPT, DTHD1, DUSP15, DUSP26, DUSP9, E2F2, E2F8, EDDM3A, EFHD1, EGF, EGLN3, EHF, ELF5, ELMOD1, EMX1, EN1, ENO2, ENPP3, ENPP6, ENTPD3, EOMES, EPB41L4B, EPCAM, EPCIP, EPHA5, EPN3, EPO, ERBB4, ERP27, ERVMER34-1, ESM1, ESRP1, ESRRB, ESRRG, ETNPPL, EYA4, F11, F2, FA2H, FABP1, FABP6, FABP7, FAM151A, FAM163A, FAM167A, FAM169A, FAM180A, FAM222A, FAM246C, FAM3B, FASLG, FATE1, FAXC, FBN3, FBXO2, FCGR1A, FCGR2C, FCGR3A, FCRL3, FER1L6, FETUB, FGF1, FGF10, FGF9, FGFBP1, FIBCD1, FLRT1, FMN2, FOLR3, FOXA3, FOXE1, FOXI1, FOXI2, FOXJ1, FOXN1, FREM1, FRG2C, FRMD7, FSTL4, FUT9, FXYD4, FYB2, G6PC1, GABRA2, GABRA4, GABRD, GABRP, GADL1, GAL3ST3, GAL3ST4, GALNT17, GALNT3, GAS2L3, GATA3, GBP5, GCGR, GCM1, GCOM1, GDF6, GDNF, GGT6, GJD2, GLOD5, GMNC, GMPR, GNLY, GOLGA7B, GP2, GPAT3, GPC3, GPC5, GPR15LG, GPRC5A, GPRC6A, GREM2, GRHL2, GRIK2, GRIK3, GRIK5, GRM1, GSTM3, GUCA1C, GUCA2B, GYG2, GZMA, GZMH, GZMK, H2AC13, HAMP, HAO1, HAPLN1, HCRTR2, HELT, HEPACAM2, HES5, HHLA2, HILPDA, HJURP, HK2, HLA-G, HMGCS2, HMX2, HOXB1, HOXB8, HOXB9, HOXD13, HPCAL4, HPD, HRG, HRH2, HS3ST2, HS3ST6, HS6ST2, HS6ST3, HSD11B2, HSF4, HSPA2, HSPB7, HTR3B, HTR6, HTRA4, HYAL4, IBSP, ICOS, IDO1, IFI30, IFNG, IGFBP3, IGLON5, IGSF10, IGSF11, IGSF5, IL11, IL20RA, IL20RB, IL2RB, INHBB, INPP5J, INSRR, INSYN1, IRX1, IRX2, ISM2, ITGAD, ITGAX, ITGB6, ITLN1, IYD, KBTBD12, KCNA4, KCNG3, KCNH3, KCNIP1, KCNJ1, KCNJ10, KCNJ13, KCNK9, KCNMB2, KCNN1, KCTD8, KIAA1549L, KIF18B, KIF1A, KISS1R, KLC3, KLHL14, KLK1, KLK15, KLK5, KLK6, KLK7, KLRG2, KNG1, KRT7, KRT81, KRTAP5-8, KSR2, L1CAM, LAD1, LAIR1, LBHD2, LCN2, LGALS12, LGI2, LGI4, LGR5, LHX1, LHX8, LILRA4, LILRB1, LILRB4, LINGO2, LIPH, LIX1, LMO3, LMX1B, LONRF2, LOX, LOXL2, LRP1B, LRRC2, LRRC52, LRRN1, LRRN2, LSAMP, LYPD6, LYPD6B, MAB21L4, MAGEE2, MAL, MAL2, MALRD1, MAP3K15, MAPK4, MARCHF10, MAT1A, MCCD1, MCHR1, MCOLN3, MECOM, MELK, MFSD6L, MGAT4C, MISP, MKI67, MMP16, MMP9, MOGAT2, MOXD1, MPP7, MPPED2, MRAP2, MRLN, MS4A14, MS4A4E, MSC, MT1G, MT1H, MTCP1, MTNR1A, MTTP, MTURN, MUC12, MUC15, MUC3A, MYBL2, MYBPH, MYEOV, MYH14, MYH7, MYH8, MYLK3, MYMK, MYO1G, MYO3A, MYO3B, MYOCOS, MYOZ2, NAP1L2, NCCRP1, NDNF, NDST3, NECTIN4, NEIL3, NELL1, NETO2, NEXMIF, NHLRC4, NIPAL1, NKAIN1, NKAIN2, NKD1, NKG7, NME8, NNMT, NOL3, NOS1, NOS1AP, NPAP1, NPHS1, NPHS2, NPTX2, NPY5R, NR0B2, NRK, NRXN1, NT5C1A, NTNG1, NUDT10, NUPR2, NXPH2, NXPH4, ODAM, OGDHL, OLFM3, OLFM4, OPN4, OR2A4, OTOA, OVCH2, OVOL1, OVOL2, OXGR1, PACRG, PADI1, PADI3, PAH, PAK5, PAK6, PAPPA, PAPPA2, PAQR9, PARVG, PCARE, PCDH15, PCDH9, PCDHA12, PCDHB1, PCK1, PCP4, PCSK1N, PCSK2, PDE1A, PDGFRA, PEG3, PGF, PHF21B, PHYHD1, PI16, PIGR, PIK3C2G, PIK3R5, PIK3R6, PKMYT1, PLA2G2D, PLA2G3, PLA2G4D, PLA2G4F, PLA2G5, PLA2G7, PLCL1, PLCZ1, PLEKHB1, PLEKHD1, PLG, PLPP4, PLPPR1, PLPPR5, PLXNA4, PMP2, PNCK, PNMA2, PNMT, POU2AF2, POU3F4, POU5F1, PPDPFL, PPFIA4, PPP1R1A, PPP1R1B, PPP1R1C, PPP1R36, PPP4R4, PRDM16, PRMT8, PROM1, PROM2, PROX1, PROZ, PRR15, PRR15L, PRR33, PRR35, PRRG2, PRRT1B, PRSS22, PRSS3, PRSS53, PSAT1, PSCA, PSG4, PSG5, PSKH2, PSORS1C1, PSORS1C2, PTCRA, PTGER1, PTGER3, PTH1R, PTHLH, PTPRN, PTPRQ, PVALB, PYHIN1, RAB25, RAB3B, RAB42, RALYL, RANBP3L, RAP1GAP, RASD1, RASD2, RASL11B, RASSF10, RBBP8NL, RBFOX1, RBM11, RBM46, RBP2, RDH8, REEP6, REG1A, RFX8, RGS1, RGS7, RHBG, RHCG, RIMBP2, RNASET2, RNF150, RNF212B, RNF223, RORB, ROS1, RPRM, RPS6KA6, RSPO1, RTP2, RUFY4, RUNX3, S100A2, SACK1B, SACK1F, SALL3, SCARB1, SCD, SCGB2A1, SCGB3A2, SCGN, SCIN, SCN2A, SCN2B, SCN3A, SCN7A, SCNN1A, SCNN1B, SCNN1G, SDS, SEMA5B, SEMA6D, SEMG2, SERPINA4, SERPINA5, SFRP1, SFTA2, SGCZ, SH3GL2, SH3GL3, SHISA2, SHISA3, SHOC1, SIAH3, SIGLEC1, SIGLEC10, SIGLEC8, SIM1, SIM2, SIRPG, SIT1, SIX4, SLA2, SLAMF6, SLAMF7, SLC12A1, SLC12A3, SLC13A2, SLC13A3, SLC14A2, SLC15A2, SLC16A3, SLC16A5, SLC16A7, SLC17A2, SLC17A4, SLC1A3, SLC22A6, SLC22A7, SLC22A8, SLC24A2, SLC26A7, SLC2A12, SLC30A2, SLC30A8, SLC34A1, SLC36A2, SLC37A2, SLC38A3, SLC38A4, SLC47A2, SLC4A1, SLC4A11, SLC4A9, SLC52A3, SLC5A2, SLC5A7, SLC60A1, SLC6A17, SLC6A19, SLC6A2, SLC6A3, SLC7A13, SLC7A14, SLC7A4, SLC7A8, SLC9A2, SLC9A3, SLC9A4, SLCO1A2, SLFN12L, SLPI, SMIM22, SMIM5, SNTG1, SOST, SOSTDC1, SOWAHA, SOX11, SPAG4, SPINK13, SPMIP5, SPTBN2, SPTSSB, SRARP, SSTR5, ST8SIA4, STAC2, STAP1, STC2, STK32A, STK33, STRA6, STRA8, SUSD4, SVOPL, SYNE4, SYT1, SYT10, SYT14, SYT7, SYTL5, TAC1, TACR3, TACSTD2, TAFA4, TAGLN3, TBL1Y, TBX15, TCEAL2, TCF21, TCF24, TDRD1, TDRD5, TEX11, TEX15, TFAP2A, TFAP2B, TFAP2C, TFCP2L1, TFR2, TGFBI, THRSP, TIGIT, TJP3, TMC4, TMEM178A, TMEM207, TMEM213, TMEM45B, TMEM52B, TMEM61, TMEM72, TMEM74B, TMEM91, TMEM92, TMPRSS2, TMPRSS4, TNFAIP6, TNFRSF18, TNFRSF4, TNFRSF9, TNFSF14, TNFSF9, TNIP3, TNNC1, TNNI1, TNS4, TOX3, TPPP2, TRDN, TREM2, TRIM50, TRNP1, TROAP, TRPA1, TRPV5, TRPV6, TSPAN8, TTC24, TTPA, TTR, TUBA3D, TUBA3E, TUBAL3, TUBB2B, TUNAR, TYMP, TYRP1, UBASH3A, UBE2C, UCHL1, UGT2A1, UGT3A1, UGT3A2, UHRF1, UMOD, UMODL1, UNC13C, UNC5A, UNC5D, UNCX, UPK1B, UPP2, USP44, UTS2R, VAT1L, VEGFA, VGLL1, VSIG1, VSNL1, VTCN1, VWA2, VWA5B1, VWF, WFIKKN2, WNK4, WNT7A, WNT7B, WNT8B, WNT9B, WSCD2, WT1, XK, XKR4, XPNPEP2, ZAP70, ZNF488, ZNF676, ZNF683, ZNF728, ZNF804B, ZNF98, ZP1

Column: Table_1.xlsx-IPA_Pathway_Analysis-Unnamed_4
Genes (158): ABCA4, ADAMDEC1, ADGRF1, ADH1B, ADH4, ADORA3, ADRB1, AGR2, AGTR2, AICDA, AIM2, ALB, ALDH1A2, ALDOB, ANGPT2, ANGPTL4, AP1M2, APBB1IP, AQP2, ARG2, ARHGAP22, ASIC2, ATP1A1, ATP2B3, ATP6V0A4, AURKB, AVPR1B, BATF, BCL2L10, BEX1, BHLHE41, BIRC7, BMP7, BMPR1B, C1QB, C3, C7, CALB1, CALCA, CAPN6, CASR, CCL11, CCL20, CCL5, CD27, CD3D, CD70, CDC25C, CDH18, CDH3, CDKN2A, CEL, CGA, CGN, CHD5, CLDN14, CNGA1, CNKSR1, CNTN1, COL23A1, COL5A3, CR2, CRABP1, CREB3L3, CSF3R, CXCL10, CXCR4, CYP17A1, CYP1A1, CYP2B6, CYP4F2, DCN, DEGS2, DIO1, DOK7, DPEP1, E2F2, EGF, EGLN3, ENPP6, EOMES, EPN3, EPO, ERBB4, F11, F2, FABP7, FASLG, FCGR1A, G6PC1, GABRA2, GGT6, GPAT3, GRIK2, GRM1, GSTM3, GYG2, GZMA, HK2, HLA-G, HMGCS2, HPD, HS3ST2, HSPA2, HSPB7, HTR3B, HYAL4, IFNG, IGFBP3, IL11, IL20RA, IL2RB, INPP5J, ITGAX, KCNMB2, KCNN1, KLK1, LCN2, LOX, MAP3K15, MAPK4, MAT1A, MMP16, MMP9, MTNR1A, MYH14, MYLK3, NOS1, NR0B2, NT5C1A, OGDHL, PADI3, PAH, PAK5, PCK1, PDGFRA, PGF, PIK3C2G, PLA2G2D, PLCZ1, PNMT, POU5F1, PPP1R1B, PSAT1, RASD1, RBP2, SCD, SDS, SH3GL2, TMPRSS2, TNFRSF9, TUBB2B, TYMP, TYRP1, UCHL1, UNC5A, WNT7A, WT1

Column: Table_1.xlsx-IPA_Pathway_Analysis-Unnamed_5
Genes (139): ACKR5, ADAMTS14, ADGRF3, ADH1C, ADRB1, AGTR2, ALDH3B2, AMPH, ANGPTL1, APOC1, AQP5, ARG2, ATP12A, ATP2C2, ATP6V0D2, AVPR2, BHLHE41, BMP7, BMPR1B, C1QB, C1QC, C3, CALB1, CALCA, CAPN6, CASR, CBLC, CCL11, CCL18, CCL20, CCL5, CCR8, CD3D, CD3E, CD70, CDC25C, CDH3, CDKN2A, CES4A, CGA, CHD5, CHRNA4, CKMT2, CLDN14, CLDN16, CNGA1, COL23A1, COL26A1, COL5A3, COXFA4L2, CR2, CREB3L3, CXCL10, CXCL13, CXCR4, CYP2B6, DEFB1, DIO1, DUSP9, E2F2, E2F8, EGF, EGLN3, ELF5, ENO2, ENPP6, EPO, ERBB4, F11, F2, FABP6, FASLG, FCGR1A, FGF1, G6PC1, GABRA4, GBP5, GDNF, GGT6, GJD2, GRIK3, GRM1, GSTM3, GUCA1C, GZMA, HK2, HLA-G, HMGCS2, HOXB9, HS3ST6, HSPA2, HSPB7, IFNG, IL20RB, INPP5J, ITGAX, ITGB6, KCNJ1, KCNJ13, KCNN1, KLK15, LRRC52, MAP3K15, MAPK4, MMP16, MMP9, MPPED2, MT1G, MYH14, MYH8, NDST3, NOS1, NR0B2, PAK5, PAK6, PDGFRA, PGF, PIK3C2G, PIK3R5, PKMYT1, PLA2G2D, PLA2G3, PLCL1, PLPP4, PPP1R1B, PRMT8, RASD1, SH3GL3, SLC6A3, SPTSSB, TNFSF9, TUBB2B, TYMP, TYRP1, UGT2A1, UNC5D, VEGFA, WNT7A, WNT7B

Column: Table_1.xlsx-IPA_Pathway_Analysis-Unnamed_6
Genes (126): ADAMTS16, ADGRV1, ADH4, AGTR2, AP1M2, APOC1, APOC3, AQP6, ATP1A1, ATP6V1B1, C1QC, C3, CCL11, CCL20, CCL5, CD3D, CD3E, CD70, CD8A, CDC25C, CDH4, CDKN2A, CES4A, CGA, CHRNA4, CLDN16, CLDN19, CNGA1, COL26A1, COL4A6, COL5A3, CREB3L3, CXCL10, CXCL13, CXCL9, CXCR4, CYP1A1, CYP2J2, DCN, DEFB1, DUSP15, DUSP9, E2F2, E2F8, EGF, ELF5, ENPP6, EPO, ERBB4, F11, F2, FASLG, FCGR1A, FGF1, FGF9, G6PC1, GABRA2, GABRP, GATA3, GCGR, GDNF, GJD2, GRIK2, GRIK5, GUCA2B, GZMA, GZMH, GZMK, HLA-G, HMGCS2, HOXB9, HS6ST2, HSPA2, HSPB7, ICOS, IFNG, IL11, IL20RA, IL2RB, INHBB, INPP5J, ITGAX, ITGB6, KCNJ10, KCNN1, KLK1, KLK5, KNG1, L1CAM, MAP3K15, MAPK4, MCHR1, MMP16, MMP9, MPPED2, MT1H, MYH8, NOS1, NOS1AP, PAK5, PAK6, PDE1A, PGF, PIK3C2G, PIK3R5, PIK3R6, PKMYT1, PLA2G2D, PLA2G3, PLA2G4D, PLCL1, PLCZ1, POU5F1, PTGER3, RASD1, RBP2, ROS1, SERPINA4, SYT1, TFAP2C, TNFAIP6, UBE2C, UGT3A1, VEGFA, WNT7B, WNT9B

Column: Table_1.xlsx-IPA_Pathway_Analysis-Unnamed_7
Genes (116): ADAMTS19, ADORA3, ALDH1A2, APOC1, ARG2, ATP6V1C2, AVPR2, C3, C7, CAPN6, CCL11, CCL18, CCL5, CD3D, CD3E, CD8A, CD8B, CDH8, CDKN2A, CEL, CHRNA4, CLDN19, CLDN8, COL23A1, COL4A6, COL5A3, CREB3L3, CTSW, CXCL10, CXCR3, CYP1A1, CYP2B6, DEFB1, DUSP15, DUSP9, E2F2, E2F8, EGF, EOMES, ERBB4, ESRRB, FASLG, FCGR1A, FGF1, FGF9, GABRA4, GCGR, GRIK2, GRIK3, GRM1, GSTM3, GZMK, HK2, HLA-G, HSPA2, HSPB7, ICOS, IFNG, IL11, IL20RB, IL2RB, INPP5J, ITGAX, ITGB6, KCNMB2, KCNN1, KLK1, KLK15, KLK6, LCN2, LOX, MAP3K15, MAPK4, MMP16, MMP9, MYH14, MYLK3, NDST3, NOL3, NOS1, NR0B2, NXPH2, PAK6, PCK1, PCSK2, PDE1A, PDGFRA, PGF, PIK3C2G, PIK3R5, PIK3R6, PLA2G2D, PLA2G3, PLA2G4D, PLA2G4F, PLCL1, PLCZ1, PLG, POU5F1, PRDM16, RAP1GAP, RASD1, RORB, RPRM, RPS6KA6, SERPINA5, SFRP1, SOSTDC1, SYT10, TNFRSF4, TNFSF14, TNNC1, UGT2A1, VEGFA, WNT9B, ZAP70

Column: Table_1.xlsx-IPA_Pathway_Analysis-Unnamed_8
Genes (109): ADAMTS20, ADRB1, APOC3, ATP6V1G3, C3, CAPN6, CCL20, CCR8, CD3E, CD70, CD8A, CD8B, CDH9, CLDN8, CNGA1, COL23A1, COL26A1, COL5A3, COXFA4L2, CP, CR2, CRABP1, CREB3L3, CXCL10, CXCL9, CXCR4, CYP24A1, CYP2B6, CYP2J2, DEFB1, DUSP9, E2F2, E2F8, EPO, EYA4, F2, FABP1, FABP6, FASLG, FCGR1A, FGF1, FGF9, FOXA3, GABRP, GATA3, GRIK3, GRIK5, GSTM3, HLA-G, HRH2, HSPA2, ICOS, IFNG, IL11, IL2RB, INPP5J, ITGAX, ITGB6, KCNJ1, KLK15, KLK5, KLK6, KLK7, LRRC52, MAP3K15, MAPK4, MMP16, MMP9, MTNR1A, MYH8, MYLK3, PAK5, PCK1, PDGFRA, PGF, PIK3C2G, PIK3R5, PIK3R6, PLA2G2D, PLA2G3, PLA2G4D, PLA2G4F, PLA2G5, PLCL1, PLCZ1, PLG, PNMT, PPP1R1A, RASD1, RBP2, RPRM, RPS6KA6, RUNX3, SCD, SERPINA5, SLC17A2, SOX11, SSTR5, SYT14, TNFAIP6, TNFSF9, TNNI1, TREM2, UBE2C, UGT2A1, UGT3A1, UPP2, VEGFA, ZAP70

Column: Table_1.xlsx-IPA_Pathway_Analysis-Unnamed_9
Genes (92): AGTR2, BMP7, BMPR1B, CCL5, CD3D, CD70, CLDN14, COL26A1, COL4A6, COXFA4L2, CRABP1, CREB3L3, CRIPTO, CTSW, CXCL10, CXCL9, CXCR3, CXCR4, E2F8, EGF, ELF5, ENPP6, EPN3, F2, FABP1, FASLG, FCGR1A, FETUB, FGF9, G6PC1, GATA3, GSTM3, HLA-G, HS3ST2, HSPA2, ICOS, IFNG, IGFBP3, IGSF5, IL11, ITGAX, ITGB6, ITLN1, KCNJ10, KCNN1, KLK1, KLK5, KLK6, KNG1, MAP3K15, MECOM, MMP16, MMP9, MYH14, MYLK3, NOS1, PAK5, PAK6, PCK1, PDGFRA, PGF, PIK3C2G, PIK3R5, PIK3R6, PLA2G2D, PLA2G3, PLA2G4D, PLA2G4F, PLA2G5, PLA2G7, PLCL1, PLCZ1, PNCK, POU5F1, PRSS3, PTH1R, PTPRN, RAP1GAP, RASD1, RPS6KA6, SCARB1, SLC1A3, SYT7, TCF21, TNFAIP6, UCHL1, UGT3A1, VEGFA, VWF, WNT7A, WT1, ZAP70

Column: Table_1.xlsx-IPA_Pathway_Analysis-Unnamed_10
Genes (84): AP1M2, AURKB, AVPR1B, BMPR1B, CD3E, CD70, CLDN16, COL4A6, COL5A3, CREB3L3, CXCR3, CXCR4, DUSP9, F2, FABP6, FASLG, FCGR1A, FOXA3, GABRA2, GRM1, HLA-G, HS3ST2, HS3ST6, HSPB7, ICOS, IFNG, IGFBP3, IGSF5, IL11, IL2RB, INPP5J, ITGB6, KCNMB2, KLK1, KLK15, KLK6, KLK7, KNG1, LGI4, LIPH, MAPK4, MMP16, MMP9, MPPED2, MYH14, MYH8, NOS1, NR0B2, PAK5, PAK6, PDGFRA, PGF, PIK3C2G, PIK3R5, PIK3R6, PLA2G2D, PLA2G3, PLA2G4D, PLA2G4F, PLA2G5, PLA2G7, PLCL1, PLCZ1, PPFIA4, PPP1R1B, PRSS3, RASD1, RBP2, RGS1, RPS6KA6, SCNN1A, SLC4A11, SLC9A2, TMPRSS2, TNFSF14, TNNC1, TUBB2B, TYRP1, UHRF1, USP44, VEGFA, WNT7A, WNT7B, ZAP70

Column: Table_1.xlsx-IPA_Pathway_Analysis-Unnamed_11
Genes (73): APBB1IP, AVPR1B, AVPR2, CLDN19, COL23A1, COL5A3, CP, EGF, ENPP6, FABP7, FGF1, G6PC1, GABRA4, GATA3, HAMP, HK2, HLA-G, HS3ST6, HS6ST2, IFNG, IL11, ITGAX, ITGB6, KCNN1, KLK5, KLK6, KLK7, KNG1, LAIR1, LCN2, MMP16, MMP9, MYH14, MYH8, MYLK3, NOS1, NR0B2, NRXN1, PAK5, PAK6, PDGFRA, PGF, PIK3C2G, PIK3R5, PIK3R6, PLA2G3, PLA2G4D, PLA2G4F, PLA2G5, PLA2G7, PLCL1, PLCZ1, PPFIA4, PPP1R1A, PTGER1, RASD1, RPS6KA6, SCD, SCN2A, SCNN1B, SEMA6D, SFRP1, SLC22A6, SLC9A3, TAC1, TNFSF9, TNNI1, UGT2A1, VEGFA, WNT7A, WNT7B, WNT9B, ZAP70

Column: Table_1.xlsx-IPA_Pathway_Analysis-Unnamed_12
Genes (72): AVPR1B, AVPR2, BMPR1B, CAPN6, CASR, CLDN8, COL26A1, CREB3L3, DNASE1, F2, FASLG, FGF9, GABRP, GATA3, GSTM3, HLA-G, HRG, HRH2, HS6ST2, HSPA2, ICOS, IFI30, IFNG, IL11, IL2RB, ITGAX, ITGB6, KLK6, KNG1, LILRB1, MMP16, MMP9, MYH8, NDST3, PAK6, PDE1A, PGF, PIK3C2G, PIK3R5, PIK3R6, PLA2G2D, PLA2G4D, PLA2G4F, PLA2G5, PLA2G7, PLCL1, PLCZ1, POU5F1, PPP1R1A, PPP1R1B, PTGER1, PTGER3, PTH1R, RAB3B, RASD1, RPS6KA6, SCARB1, SCN2B, SCN7A, SCNN1G, SH3GL3, SLC22A7, SOST, TJP3, TNFSF14, TRDN, TRPV5, TTR, TUBB2B, VEGFA, WNT7B, WNT9B

Column: Table_1.xlsx-IPA_Pathway_Analysis-Unnamed_13
Genes (60): AVPR2, CASR, CCL20, CCR8, COL4A6, CSF3R, CXCL10, EGF, FASLG, FGF1, GATA3, GDNF, HMGCS2, HSPA2, IFNG, IL11, IL20RA, ITGB6, KLK6, KLK7, LRRC52, MAP3K15, MAPK4, MMP9, MPPED2, MTTP, MYLK3, PAK5, PGF, PIK3C2G, PIK3R5, PIK3R6, PLA2G3, PLA2G4F, PLA2G5, PLA2G7, PLCL1, PLCZ1, PLG, POU5F1, PPFIA4, PPP1R1B, PPP1R1C, PRSS22, PTGER3, PTHLH, RASD1, RORB, SCARB1, SCN3A, SCNN1A, SLCO1A2, TNFSF14, TNFSF9, TRPV6, UGT2A1, VEGFA, WNT7A, WNT9B, ZAP70

Column: Table_1.xlsx-IPA_Pathway_Analysis-Unnamed_14
Genes (52): C3, CCR8, CNGA1, COL5A3, CRIPTO, CXCL10, CXCL13, EPO, HLA-G, HS3ST2, IFNG, IL20RB, IL2RB, KNG1, L1CAM, MMP16, MMP9, NDST3, NOS1, NR0B2, PAK5, PAK6, PDE1A, PDGFRA, PGF, PIK3C2G, PIK3R5, PIK3R6, PLA2G2D, PLA2G4D, PLA2G5, PLA2G7, PLCL1, PLCZ1, PPP1R1A, PPP1R1C, PRSS3, PTPRN, RAP1GAP, RASD1, RUNX3, SCN7A, SCNN1A, SCNN1B, SLC16A3, TNFSF14, TNFSF9, VEGFA, WNT7A, WNT7B, WT1, ZAP70

Column: Table_1.xlsx-IPA_Pathway_Analysis-Unnamed_15
Genes (47): CASR, CD3D, CREB3L3, CXCL10, CXCL13, CXCL9, HAMP, HS3ST6, IFNG, IGFBP3, IL11, IL20RA, IL2RB, LAIR1, MMP16, MMP9, PAK6, PIK3C2G, PIK3R5, PIK3R6, PLA2G2D, PLA2G3, PLA2G4F, PLCL1, PLCZ1, PPFIA4, PPP1R1B, PTGER3, PTPRN, RASD1, RBP2, SCARB1, SCNN1A, SCNN1B, SCNN1G, SLC4A1, TBL1Y, TFAP2A, TFCP2L1, TNFSF14, TNFSF9, TUBB2B, VEGFA, WNT7A, WNT7B, WNT9B, ZAP70

Column: Table_1.xlsx-IPA_Pathway_Analysis-Unnamed_16
Genes (47): CCR8, CD3E, CXCL13, CXCL9, CXCR3, DUSP9, E2F2, EGF, HS6ST2, IL20RB, ITGAX, KLK1, MMP9, PDGFRA, PIK3C2G, PIK3R5, PIK3R6, PLA2G3, PLA2G4D, PLA2G5, PLCZ1, PLG, PPP1R1A, PPP1R1C, PTH1R, PTPRN, RASD1, ROS1, RUNX3, SCD, SCNN1B, SCNN1G, SFRP1, SLC22A7, SPTBN2, SYT1, TFAP2A, TFAP2B, THRSP, TNFSF14, TNFSF9, TTR, VEGFA, WNT7A, WNT7B, WNT9B, ZAP70

Column: Table_1.xlsx-IPA_Pathway_Analysis-Unnamed_17
Genes (45): COL5A3, COXFA4L2, CR2, CXCL9, CXCR3, CXCR4, E2F8, ENPP6, FCGR1A, GCGR, IL2RB, ITGB6, MAPK4, MYH14, NDST3, NTNG1, PGF, PIK3R5, PIK3R6, PLA2G4D, PLA2G4F, PLA2G7, PPP1R1B, PRSS22, PTPRN, RAP1GAP, RASD1, SCNN1G, SFRP1, SLC12A1, SOST, SYT10, TFAP2C, TFR2, TJP3, TNFRSF4, TNFSF9, TNNI1, TTR, VEGFA, VWF, WNT7A, WNT7B, WNT9B, ZAP70

Column: Table_1.xlsx-IPA_Pathway_Analysis-Unnamed_18
Genes (33): ACKR5, CXCR3, CXCR4, EGF, FCGR1A, GCGR, GPR15LG, KRT7, MAP3K15, MMP9, MYH8, NR0B2, PAK5, PIK3C2G, PIK3R6, PLA2G4F, PLA2G5, PLG, PPP1R1C, PRSS3, RASD1, RUNX3, SFRP1, SH3GL2, SOST, SYT14, TBL1Y, TNFSF14, TREM2, TUBB2B, VEGFA, WNT7B, WNT9B

Column: Table_1.xlsx-IPA_Pathway_Analysis-Unnamed_19
Genes (29): ACKR5, CXCR4, ELF5, GCGR, GPR15LG, GPRC5A, MMP16, MMP9, MPPED2, PAK6, PDGFRA, PIK3C2G, PIK3R5, PLA2G5, POU5F1, PTPRN, RASD1, SCARB1, SH3GL3, SYT7, TAC1, TNFRSF4, TNFSF14, TNFSF9, TREM2, UGT2A1, VEGFA, WNT7A, WNT9B

Column: Table_1.xlsx-IPA_Pathway_Analysis-Unnamed_20
Genes (23): ACKR5, COXFA4L2, EOMES, GCGR, GPRC5A, GPRC6A, HRH2, MMP9, PAPPA, PDE1A, PGF, PIK3R5, PIK3R6, PLA2G7, RASD1, RPS6KA6, SLCO1A2, TMPRSS2, TNFSF14, TNFSF9, VEGFA, WNT7B, ZAP70

Column: Table_1.xlsx-IPA_Pathway_Analysis-Unnamed_21
Genes (18): ACKR5, FASLG, GPRC5A, GPRC6A, GRIK2, MMP16, MYH14, PAPPA2, PCK1, PIK3C2G, PIK3R6, PLA2G2D, SLC1A3, TMPRSS4, TNFSF9, VEGFA, WNT7A, WNT9B

Column: Table_1.xlsx-IPA_Pathway_Analysis-Unnamed_22
Genes (16): GPR15LG, GPRC5A, GPRC6A, GRIK3, GRM1, MMP9, MYH8, PGF, PIK3C2G, PIK3R5, PLA2G2D, PLA2G3, TRPA1, UCHL1, WNT7A, WNT7B

Column: Table_1.xlsx-IPA_Pathway_Analysis-Unnamed_23
Genes (13): GPRC6A, GRIK5, GRM1, HCRTR2, IFNG, PIK3C2G, PIK3R5, PIK3R6, PLA2G3, PLA2G4D, VEGFA, WNT7B, WNT9B

Column: Table_1.xlsx-IPA_Pathway_Analysis-Unnamed_24
Genes (10): GRM1, HCRTR2, HRH2, IL11, PIK3R5, PIK3R6, PLA2G4D, PLA2G4F, PLCL1, WNT9B

Column: Table_1.xlsx-IPA_Pathway_Analysis-Unnamed_25
Genes (9): HCRTR2, HRH2, KCNN1, MAPK4, PIK3R6, PLA2G2D, PLA2G4F, PLA2G5, PLCZ1

Column: Table_1.xlsx-IPA_Pathway_Analysis-Unnamed_26
Genes (8): HRH2, KISS1R, PGF, PLA2G3, PLA2G5, PLA2G7, PLCL1, RASD1

Column: Table_1.xlsx-IPA_Pathway_Analysis-Unnamed_27
Genes (9): IL20RA, ITGAX, KISS1R, LGR5, PLA2G4D, PLCL1, PLCZ1, SLC1A3, TNFSF14

Column: Table_1.xlsx-IPA_Pathway_Analysis-Unnamed_28
Genes (11): IL20RB, ITGB6, LGR5, MAP3K15, MAPK4, MCHR1, PLA2G4F, PLCZ1, RASD1, TNFSF9, TREM2

Column: Table_1.xlsx-IPA_Pathway_Analysis-Unnamed_29
Genes (8): IL2RB, KISS1R, MCHR1, MMP9, PLA2G5, SEMA6D, VEGFA, WNT7A

Column: Table_1.xlsx-IPA_Pathway_Analysis-Unnamed_30
Genes (8): ITGAX, LGR5, MMP16, MPPED2, MTNR1A, RASD1, TUBB2B, WNT7B

Column: Table_1.xlsx-IPA_Pathway_Analysis-Unnamed_31
Genes (8): ITGB6, MAPK4, MMP9, MTNR1A, NPY5R, SLPI, UNC5A, WNT9B

Column: Table_1.xlsx-IPA_Pathway_Analysis-Unnamed_32
Genes (6): KISS1R, MCHR1, MTNR1A, MYLK3, OXGR1, UNC5D

Column: Table_1.xlsx-IPA_Pathway_Analysis-Unnamed_33
Genes (6): LGR5, MTNR1A, NPY5R, PDGFRA, PGF, VEGFA

Column: Table_1.xlsx-IPA_Pathway_Analysis-Unnamed_34
Genes (5): MAPK4, MYH14, OXGR1, PIK3C2G, WNT7A

Column: Table_1.xlsx-IPA_Pathway_Analysis-Unnamed_35
Genes (6): MCHR1, MYH8, PAK5, PGF, PIK3R5, WNT7B

Column: Table_1.xlsx-IPA_Pathway_Analysis-Unnamed_36
Genes (6): MMP9, MYLK3, PAK6, PIK3C2G, PIK3R6, WNT9B

Column: Table_1.xlsx-IPA_Pathway_Analysis-Unnamed_37
Genes (6): MTNR1A, NPY5R, PDE1A, PIK3R5, PLCL1, PTGER1

Column: Table_1.xlsx-IPA_Pathway_Analysis-Unnamed_38
Genes (6): NPY5R, OXGR1, PIK3C2G, PIK3R6, PLCZ1, PTGER3

Column: Table_1.xlsx-IPA_Pathway_Analysis-Unnamed_39
Genes (6): OXGR1, PAK5, PIK3R5, PLA2G2D, PTGER1, PTH1R

Column: Table_1.xlsx-IPA_Pathway_Analysis-Unnamed_40
Genes (6): PAK5, PAK6, PIK3R6, PLA2G3, PTGER3, RASD1

Column: Table_1.xlsx-IPA_Pathway_Analysis-Unnamed_41
Genes (6): PAK6, PIK3C2G, PLA2G4D, PTGER1, PTH1R, SSTR5

Column: Table_1.xlsx-IPA_Pathway_Analysis-Unnamed_42
Genes (6): PDGFRA, PIK3R5, PLA2G4F, PTGER3, RASD1, TUBB2B

Column: Table_1.xlsx-IPA_Pathway_Analysis-Unnamed_43
Genes (6): PIK3C2G, PIK3R6, PLA2G5, PTH1R, SSTR5, UTS2R

Column: Table_1.xlsx-IPA_Pathway_Analysis-Unnamed_44
Genes (6): PIK3R5, PLA2G2D, PLCL1, RAP1GAP, UTS2R, VEGFA

Column: Table_1.xlsx-IPA_Pathway_Analysis-Unnamed_45
Genes (5): PIK3R6, PLA2G3, PLCZ1, RASD1, VEGFA

Column: Table_1.xlsx-Top_10_Candidate_genes-Molecules
Genes (10): CREB3L3, GRM1, IFNG, MMP9, PGF, PIK3C2G, PIK3R5, PIK3R6, RASD1, VEGFA
